Paper: PMC4138512
Gene lists read by software from the paper's tables and supplementary files (Rummagene). Names were converted to human gene symbols, whatever the organism studied; row order is not kept.

Column: v1.xml-Table_2-Inhibitor
Genes (6): C2, C3, C4A, C5, C6, C7
